Paper: PMC11970203
Gene lists read by software from the paper's tables and supplementary files (Rummagene). Names were converted to human gene symbols, whatever the organism studied; row order is not kept.

Column: MMJ3602-0134.nxml-Table_2-Correlated_Gene
Genes (29): CCNA2 KIF18A CPNE3 TEDC1 CCNB2 PKMYT1 HELLS BUB1 WDHD1 NUSAP1 SPC25 FEN1 CENPA TROAP DTL EDA2R CLSPN CKAP2L E2F8 TEDC2 TACC3 KIFC1 CDC6 CD302 NCAPG SMC2 FAM111B SGO1 FCHO2
